Paper: PMC5411693
Source: Rummagene, which extracts columns of genes from supplementary tables. Genes are given as human symbols even where the study used another organism, and not in the table's order.

Column: UzilovMCS001602.nxml--Unnamed_0
Caption: by deletions, only two of which were in protein-coding regions. No insertions were observed (**Table 2**)  Somatic mutations in the patient's tumor that were predicted to alter the protein sequence (single-nucleotide variants [SNVs]: missense, nonsense, affecting canonical splice site; indels: affecting coding exon, affecting canonical splice site), ordered by decreasing tumor allelic fraction of the alternate (nonreference) allele in the Illumina whole-exome sequencing (WES) data (ILMN)Alt allele fraction (%)Gene symbolAIG1ATP8A2USP8FRYLPRPF18LGI3MINK1PPFIBP2SLFN12PPEF1MMP26RASD1DCHS2
Genes (13): PPFIBP2 AIG1 SLFN12 MMP26 PPEF1 MINK1 USP8 ATP8A2 PRPF18 LGI3 RASD1 DCHS2 FRYL
